Gene lists read by software from the paper's tables and supplementary files (Rummagene). Names were converted to human gene symbols, whatever the organism studied; row order is not kept.

Genes (450): FXYD3 DIXDC1 COASY CRIP1 GALNT6 CXXC5 HDAC11 NDRG1 MIA COTL1 SSH3 THEMIS2 BTG2 CLIC6 PLAC8 ATOSA KRT18 PLPP5 FJX1 ANXA3 BCAR3 YWHAQ ASB13 ZNF91 LRIG3 WNK4 CIB1 KRT19 DBNDD2 MPZL2 LONRF2 ADCY9 HCLS1 TLR1 SLC22A5 GREB1 EZH1 FAM78A CD28 SCCPDH KDM4B SCRN1 UGCG MCM5 ANP32B THSD4 IL2RG NOD2 DSTN FAM110C CD82 KIF12 HPDL WFS1 BHLHE40 SERPINA3 INAVA SRARP VAV1 SLC2A10 SIRPA MIEN1 CDC42EP3 SCARB2 CAPN9 NR2F6 SOSTDC1 RAB11FIP1 BLTP2 RGL2 HACD1 BCL2L1 TFF1 RHOB ZNF48 FRMD3 CRAT RAB29 PREX1 ADGRG6 CELSR2 ZC2HC1C RTN4RL1 FOXA1 TLCD1 SLC1A4 KCNK5 BMP2 BIRC3 TRAF1 RDH10 LMX1B LIMD2 CBX2 KLHDC7A MESP2 SULT1A1 ALG8 SIX2 IRS1 NANOS1 THRA RAB8B GATA3 VTCN1 OTUD7B HCAR1 CITED4 ZFAND6 LBR ANXA9 MMP7 ZFP36L2 PPP1R16B CHST10 PLEKHO2 TLE3 TM4SF1 PMAIP1 TUT4 PAPSS1 CNNM4 NFIB PDCD4 B4GALT1 NUPR1 RIPK4 KLRG2 TBX3 SIAH2 BCL11B MAML2 CD74 GPR183 NDUFAF6 PTPN13 LGALS8 PGAP3 FABP7 GRB7 GALM VASH2 GASK1B ODC1 MX1 CCR7 MKI67 IRAG2 ZNF703 TPD52 WARS1 AGR3 PISD SLC7A2 CUEDC1 C12orf60 NDRG2 CFAP91 ST8SIA1 ESR1 EPSTI1 KIF13B SLC7A8 SLC40A1 NUDT13 TMPRSS2 ANXA2R ETNK2 EN1 CYTIP SGCB PXDC1 DNALI1 H2AJ AZGP1 SMO HEY2 ZC3HAV1L LY75 S100A2 CDCA7 CSRP2 USP13 CLDN3 NLRC5 SOX10 SLFN5 LRRC8C CHI3L1 KAT6B RARRES1 VAMP1 CDH3 TNFAIP8 ERBB2 OSR1 EML4 CD38 CORO2A YBX1 TRIM45 EGF CSTA INSYN2A EVA1B GFRA1 NAT1 PLTP HLA-B MORC2 IL13RA1 TRIB2 AGR2 JAK3 PSMB4 CELSR1 TAP1 DEGS2 PLEKHF1 CA12 DNAJA4 IGHMBP2 SQLE ELOVL2 CDK19 IMPA2 ABCA3 USP35 TGFB3 ECHDC1 NPAS2 SPOCK2 PPP1R18 FOXM1 TSPAN15 PDCD5 LRRN1 ARL4C CANT1 HPN MED13L SAMD9L ZNF626 THRSP FGF11 SLITRK6 CCNG2 WDR35 DNAJC15 LIPG ELF5 SCNN1A HLA-C IDO1 GSTA4 ARFGEF3 DYRK2 ACTR3B ENO1 EIF3E CHD1 NUSAP1 KCTD21 HIVEP2 GSDMC BOD1 TBC1D9 VAV3 SEMA3C FNDC3B NTN4 CDK12 LMO3 NECAB3 SLFN11 MLXIP HSD17B4 TMEM64 PLAAT3 MALL ITPRIP IGF1R VPS37B CDK6 AKAP8L LRBA MCOLN2 SLC16A1 COX6C ITGA4 MISP NFE2L3 BMERB1 DSC3 USP22 EPN2 DOK7 ZFHX3 SUSD3 GJA1 LARGE2 GSTM2 YPEL2 ALDH3B2 ERGIC1 NXNL2 TCF7L1 GRHL2 BCL2 CMTM4 CTTN PANX1 RBM24 SLC49A3 HJURP ITGAL SP100 NOSTRIN MRPS30 MARCKS ACADSB BMPR1B MEX3A RBM38 ECE1 SIT1 IL15RA EPB41L2 RNF145 ITGA9 YOD1 SFT2D2 VLDLR RAB40C ELP2 MARVELD2 C19orf33 IRX1 RND1 SLC7A5 TIGD2 CHAD CAP2 HSPA2 GPR18 RBPMS C17orf58 FZD4 CPNE8 FZD7 PTPN14 PTX3 DSC2 RHOH ZNF671 NPM3 PER2 TOX GRHL3 CFAP20DC FAAH XBP1 PODXL KIF21B ZNF655 TRAK1 PDZK1 CMBL IL17RD TENT5A DUSP4 STK17B DECR1 RAB38 PARD6B SPART SCRG1 NAT10 TESMIN AVPI1 UBALD2 MS4A15 FOXC1 MLPH RASGRP1 PXMP4 CYYR1 SELPLG TFF3 ZFTRAF1 NABP1 TMPO GLRX STAT5A ARL9 FASN TP53BP2 PPP1R1B MINDY1 SERPINA5 TRERF1 FBXO5 KCTD6 MLLT6 LIMK2 PTGER3 PPM1F DEGS1 EPS15L1 CD59 SOX11 RAC2 SLC16A5 FBXO32 SPDEF SYCP2 TMEM38A CCT5 DNAJC12 CENPN ASS1 GLIPR1 CDKN2A SRGAP1 TP53INP1 EMP1 C5AR2 RAB17 PHYHD1 RERG AKR7A3 CTSC SLC39A6 SIDT1 BCL2A1 KLHL21 PLCD3 AMD1 VSNL1 LPIN1 P4HTM TFAP2B BCAS1 DUSP5 MEIS1 NHERF1 MUC1 PITX1 ECI1 FGF2
Column: pone.0081843.s020.xlsx-Table_S4D-Unnamed_1
Caption: **Table S4A**  A: Histoclinical characteristics of the 117 samples (109 BC+8 NB) distributed in the three clusters defined by the unsupervised DNA methylation analysis. B: Supervised DNA methylation analysis comparing ER+ and ER- BCs. C: DNA methylation data analysis – 4,545 gene promoters exhibited a DNA methylation level different in at least one molecular subtype. D: 459 genes exhibited mRNA expression deregulation in relation with DNA methylation level. E: Genes exhibiting a mRNA expression deregulation in relation with DNA methylation level in the various molecular subtypes. A comparison with TCGA data [28] was done. F: Molecular subtype specific candidates presenting mRNA expression deregulation in relation with CNA and with DNA promoter methylation aberrations.(XLSX)  Click here for additional data file

Genes (161): WARS1 SRARP CELSR2 CHAD EMP1 SLC16A5 ALDH3B2 SGCB HPN PTPN13 PDCD5 CD59 CYTIP COX6C IRAG2 EN1 UBALD2 DEGS1 GASK1B SCCPDH RDH10 RBPMS DECR1 TMEM38A HPDL LMO3 BLTP2 MEIS1 HLA-C KLRG2 MINDY1 ADGRG6 WFS1 ELF5 GPR18 ZFAND6 ZNF626 CDK12 PLCD3 HIVEP2 P4HTM CCT5 HLA-B TMEM64 C12orf60 NLRC5 ZNF671 NPM3 USP13 ETNK2 ZFP36L2 CXXC5 SLC49A3 TBC1D9 INSYN2A FGF2 TFF3 PSMB4 IGF1R CITED4 GSTA4 FOXM1 HJURP SQLE SIT1 CLDN3 UGCG STAT5A PDCD4 NAT1 CLIC6 PHYHD1 PGAP3 ZC3HAV1L PPP1R1B NOSTRIN ASS1 DEGS2 CTSC MEX3A SCNN1A DUSP5 BCL2L1 CDK19 CTTN CMTM4 MCM5 FAM78A GATA3 ST8SIA1 TPD52 KRT19 CCNG2 SLC2A10 CFAP20DC ANXA2R HACD1 IMPA2 MS4A15 NAT10 EZH1 RAB11FIP1 C19orf33 RHOB KIF13B RAB38 NECAB3 GSTM2 PLAAT3 FBXO32 GALM TAP1 CMBL EVA1B VTCN1 MIEN1 SLC1A4 KLHDC7A LIMK2 BCL2A1 MESP2 TMPO USP35 FZD4 TM4SF1 NABP1 CD74 CNNM4 EPS15L1 CANT1 CUEDC1 GSDMC SAMD9L ZNF91 PITX1 SRGAP1 B4GALT1 TP53INP1 NUPR1 H2AJ EIF3E FAM110C DUSP4 COTL1 ECE1 C17orf58 BCAR3 ERGIC1 CSTA FOXA1 EPN2 SLC40A1 FOXC1 GRHL2 CDKN2A CRAT FABP7 FBXO5 FJX1 MARCKS SP100
Column: pone.0081843.s020.xlsx-Table_S4E-Unnamed_2

Genes (39): TAP1 GSDMC CDK12 CDK19 RBPMS HACD1 FABP7 MIEN1 PGAP3 GRHL2 PTPN13 TPD52 PHYHD1 FOXA1 FBXO5 KIF13B NAT10 FOXM1 NAT1 DUSP5 CRAT FOXC1 USP13 C17orf58 H2AJ SRGAP1 COX6C SQLE ERGIC1 CXXC5 TBC1D9 C12orf60 CCNG2 WFS1 GASK1B ADGRG6 DUSP4 P4HTM PDCD4
Column: pone.0081843.s020.xlsx-Table_S4F-Unnamed_2

Genes (1259): SEMA3A ADAMTSL1 ABCB1 SYNCRIP IDO1 LAMA2 AAMDC LRP12 NOL4 ERAL1 ABCD2 ATP2B1 RARB NR2E1 MAP3K14 TPK1 SEMA3C CDK19 HOXB9 ARFGEF1 ZNF595 SLC13A1 AURKA TMPO CHCHD3 MYEOV LIN28B OPRL1 ACER2 RTN4IP1 CAPZA2 RNF135 LHFPL3 SRC SRPK2 PRKCA TERF1 ELOVL4 GRHL2 CCL3 ME2 TNNC2 CDC6 KIAA0586 PHACTR2 RUNX1T1 ANK1 KCNG1 TRIM24 WASF1 SLC2A14 KCNK9 FERMT2 ALDH8A1 ASH2L PERP SUZ12 EYA2 SLC16A6 SCN4A SKOR2 EAPP TACC1 YWHAZ CASKIN2 DDX52 KLHL14 MAP6 FGF19 UBE2E2 VPS13B SAMD12 IL22RA2 BAG4 METAP2 CTHRC1 HOXB8 RNF157 ANKRD7 LRRC37A2 ATP10A TSPYL5 C17orf58 PI15 ATP6V0A1 NGFR GGA3 RBM19 ZC3H3 GRIN2B ZBTB24 DPY19L4 PITPNC1 POM121 RSF1 SNAP91 MGAT4C RPN2 ZNF605 KCNB1 CCND1 TYW1 LTA4H SRGAP1 MYC ASIC2 EXOC4 FUT8 UPK3B DCAF4L2 NSRP1 ERN1 TBX4 B4GALT6 SLCO2B1 LIMA1 VDR KLHDC1 AKAP1 STAU2 SLC25A21 L3MBTL3 TP53INP2 MBTD1 MANEA STRADA PIP4P2 SPAG5 AFG1L CEP85L GNAQ MATN2 TMEM134 NKX2-1 FREM1 TRDN SLC20A2 EDN3 SLC24A2 LPO SKAP1 RGS9 CRLF3 EPS8 ITGB3 LRRC37B ZNF721 SCN8A SEZ6 EFCAB5 ERLIN2 NUBPL CHRM2 G2E3 POLB DLGAP4 MON2 SDC2 APOH TSPAN31 PGS1 PDE2A ARMC1 BPTF DCP1B LTO1 CA10 ARSG EMC2 UQCC1 MED13 KCTD21 RBPMS PNPLA8 MANSC1 FRMD6 TMEM64 UBE2H CYP11B2 TLK2 FBXO32 NPAS3 FCHSD2 PTN RBM28 RAB5B HILPDA STXBP6 EIF4EBP1 SRSF1 ADAM18 ZNF800 CHRNA7 POFUT3 HAS2 ADAMTS20 TBC1D31 GPR37 CBLN4 MTMR4 HDDC2 BAZ1A GNA13 EPHA7 PHF12 AP2B1 IBTK CYB561 WDR7 NUDCD1 BOP1 LEP THEMIS SAMD14 SPOP TRHR CHRNA6 TOX RXYLT1 OTX2 ZFAT RELT ZNF680 POMZP3 ZNF7 NFATC2 MGP PTPN1 KMT2E PKIA RSPO2 PTPRO PTPRZ1 AZIN1 LRP6 NUP205 SLC26A3 TEX2 MTCL2 PSKH2 ZNF138 EIF4B ZNF277 CCDC171 CA1 TSHZ2 GUSB SCPEP1 MAFB DENND2A RERG DDHD2 ARHGAP9 MMP24 SDK2 MAPKAPK5 PIGU DNAAF11 DMRT1 MROH8 CNTNAP2 CACNA1G FBXL13 KCNQ2 TMEM92 ABCA10 AMIGO2 COL2A1 MAPRE2 FLNC SNX14 ZBTB14 SLC41A2 L3MBTL4 HOOK3 TTI2 SEMA3E CHCT1 BRAF TRPC4AP SNX11 ZNF107 MGST1 PLXNA4 ATG5 SCML4 PRKD1 NXPH3 RPL38 SOX9 EPG5 SALL4 SIM1 NUP85 SMIM19 CIMIP1 PSMC5 RAD21 ARK2C SLC16A10 AIG1 C8orf34 TENT5A DERL1 ADHFE1 CPNE8 GDF6 METTL25 UBE3A PIGG YPEL2 PLEKHA5 PDE7A ZFTRAF1 STAB2 TBPL2 BAALC KHDRBS3 TRHDE PHACTR3 RSBN1L MTPN ANKRD6 ETV6 EBAG9 PHLDA1 PZP FBXO33 GIP USP15 PPP1R3A SQLE GINS4 TEX15 SLC24A3 C14orf39 DOK5 GABRG3 RPS6KB2 ZNF207 TBX3 DUSP14 SLC16A7 C1S RNF170 SULF1 TPST1 TEX14 PLAT ATG16L2 MSC BAZ1B PGM3 SLC32A1 TP53INP1 KRT35 CRISPLD1 OSTM1 SAMHD1 NFE2L1 NRF1 KITLG ACTR10 BICDL1 PEX7 DLGAP1 TPH2 AQP11 RASSF3 PDZRN4 LPCAT3 ZNF706 SNX6 CITED2 KCNMB4 CACNA1C DYRK2 OAS2 TMEM270 PEX12 KRTAP17-1 SLC25A19 CACNA2D4 PRB3 CD300E GOLGA7 BMP4 SAXO1 PPM1E GIT1 SYT16 TOM1L1 TMEM168 PPP1R16B AACS TPD52L1 PPP1R12A LSM1 COL1A1 CYP24A1 ZNF652 SLC35F1 MEP1B KRTAP5-8 TPBG GPAT4 HNF1B FAM222B COG5 CACNG5 PTK2 C18orf21 FAXC PREP RNF121 PHOX2A UBR5 INSM1 PELI2 RNF19A GZMB EIF1 TRIM25 KDM2A CTTNBP2 TRPA1 SNX21 STX16 PFDN4 TSNARE1 EPHA1 ANXA13 FOCAD NCOA3 TBX5 TP53I13 DMRTA1 MDM2 RPRML HTR1E SLFN11 ANGPT1 ATF7IP HSF2 AEBP2 EXT1 SSH3 ARK2N ARFGEF3 NRCAM DGKI PRICKLE1 ODAD4 VKORC1L1 CCR7 NLK CPM TRAM1 FYN DCAKD NFIB ADAM2 UNC45B EMP1 OXR1 TTYH2 ANKRD13A SLCO5A1 CDK12 MAL2 NFKBIA FGF4 CNTLN BRIP1 SFRP1 VWF KRT32 SUPT6H C14orf93 TMTC2 BCAS1 LY6E FAM222A MYBPC1 DIP2B SEC63 UBE2W NT5DC1 HDAC5 CD164 KANK1 ZC2HC1A PSTPIP2 CSMD3 ZNF718 ESRP1 OSR2 NEK8 E2F7 CPSF6 DOCK8 GDPD1 SMURF2 SH2B3 SMAD2 PREX1 UQCRB COL22A1 DCSTAMP EEA1 NME1-NME2 VXN NADSYN1 VTA1 TXLNB ACER3 BEST3 REV3L ANKRD13D C1R NEMF PPP1R9B CSPP1 FBXO34 GAB2 NEDD1 DPY19L2 PDE7B CIT DHX8 UTRN MMD RTN1 CREB3L2 UBALD2 TXNDC16 PLPBP ST8SIA5 KCTD14 ADIG B3GNT6 MYL4 VAPB ZFHX4 RPS6KB1 INSM2 LMO3 EXOC5 PLPP5 STX11 PSMA8 INTS4 TCIM MAPK1IP1L RGS22 B4GALNT2 MYCBPAP MTBP RNGTT MTNAP1 POLDIP2 TAFA2 MRPS28 NOG KLRB1 DNAJC7 TNS4 GALNT11 MTRES1 CDC42EP4 PEX3 CHFR CLEC4E HTR5A RPL8 BCAS3 GRB2 LAMA4 HECTD1 TGIF2 AICDA KLRG1 CACNB1 HAUS6 TFAP2C FAM110B COG1 FAM117A PPFIA1 KCND2 TNPO3 ELAVL2 DCD EGLN3 SGK3 MAP7 TMEM65 CEP250 MED30 DGKE MAP3K3 PRKAB1 ARHGEF5 PRDM1 AVPR1A WASHC5 CD36 DLGAP5 CALD1 SGK1 KIAA0408 TRAPPC9 LRRIQ1 EFCAB3 PDE6B NRG1 PURG CENPW ATP9A RBL1 DUSP16 TMTC3 ANKRD46 CCDC47 ANO2 ACE XPOT KCNJ2 EMSY ENPP2 HACE1 FOXO3 ADGRB1 YAF2 SMARCE1 CDH22 NUP107 RPH3A TBX21 BRMS1L TRIM37 MMS22L ERICH5 ZMAT4 TTC39B KTN1 DHCR7 LBP APOBEC1 TAF4 FRS2 SUMO2 RAB11FIP1 CNBD1 ADCY6 HGF UBE2E1 IMMP2L CYTH1 KLHL32 MRPL13 ANKS1B UBE2C ZBTB7C PEX2 LUC7L3 WIPF2 BORCS5 CTTN FADD RAB37 COLEC10 DENND3 CMKLR1 FAM20A ORC3 ACVR1B NDRG3 MAP2K6 CUX2 GPR6 TSPAN8 ST6GALNAC1 WSB1 C17orf75 CACNG4 EIF3E SLFN5 YWHAB PDSS2 ATP23 PTPRK USP32 EN2 PLEKHB1 SS18L1 DHX40 TUBGCP5 DDX42 PPFIA2 NPTX1 POT1 ZNF141 STMN2 GSDMC SNRPN RHOT1 VEZF1 IL7 KCNH5 HLF LRRK2 DNAH17 LRRC3B WRN PTPRR NAP1L1 CDH26 ADGRA2 TES FSCB PLTP GIT2 PHETA1 UNC5D KIF21A MGAT5B CNOT4 DHX35 CLSTN3 PEX5 KRT86 FER1L6 GRK2 GNS STAT5B SLC26A7 NCALD ATP6V0A4 MTDH KRT27 IL20RA TXNRD1 NUAK1 JPH2 NEUROD4 KCNB2 SYCP2 KCNV1 ARID2 TMX1 OTUD6B KCNJ16 RALGAPB PODXL TNFAIP1 CALHM4 PDIA4 ZNF217 CUL1 CD300A C3AR1 GAST ARHGAP27 PDP1 RAB11FIP4 COPS5 FZD6 BLCAP RAB6A PPM1D CEP57L1 KIAA1755 HOXB1 ZNF92 NCOA6 TAOK1 OSER1 BPI CAND1 SLC6A4 FBXL20 SF3B5 ZHX3 HTR1B CDH4 IGF2BP1 LYNX1 DPP6 PRDM14 MSI2 AMZ2 HECA CLNS1A ARHGAP28 NAV3 P2RX7 MYO1D STARD10 L3MBTL1 ASCC3 GRIP1 SULF2 OR11H4 MED13L RALGAPA2 FAM184A HMGA2 CA4 KRT222 MEOX1 GRIK2 AXIN2 NPEPPS BLMH VMP1 LY96 ATP6V1C1 TPGS2 STRN3 GALNTL5 TNFAIP3 USP44 DEPTOR HNF4G CLTC KPNA5 BTG1 TOB1 ANO4 DYM STK4 MDN1 SRP68 PAWR ICAM2 GJC1 RAB3IP EYA1 ST8SIA3 GSG1 PKIB AVIL ZFP64 NUS1 MYO7A CHST11 FAM135B KPNB1 AUTS2 ACOX1 FOXG1 YTHDF1 MAP3K7 TPD52 NSF WFDC3 CNGB3 ITGA5 AHCY AGK PPIL6 GALK1 AP1G1 ZNF703 IKZF3 BACH2 GPATCH8 MBIP GSR RIMS2 TMEM98 PCED1B MAPK4 KRTAP5-9 MC3R GTF2E2 HS3ST5 SIGLEC15 P2RY2 KIF2B STRA8 MIA2 MTERF3 HOXB7 PMEPA1 ACACA NTAQ1 GNAI1 LETM1 KSR1 SND1 ASAP1 PARP2 APPBP2 ABTB3 SAXO6 GDPD5 GNAS NECAP1 KAT7 TSPOAP1 VCPIP1 ZNF34 ZNF704 ARL4D SLC6A15 GALNT1 LRFN5 PAK1 HELZ NBR1 GOPC LPIN3 SOX5 MIPOL1 PIAS2 ZBTB10 RAD54B AKR1B1 GGNBP2 MTFR1 CNTN1 KANSL2 NF1 GZMH KANSL1 PYY NDUFB2 ADAM32 ZPBP2 CALN1 RNF122 CFAP418 EFCAB13 ABCA5 TRMT11 KMT2C RNF43 GCH1 ITCH DBF4B LGR5 NCOA2 CYP7B1 GJA1 THRB CFAP206 ELK3 ADCY8 HAP1 SIX6 PAXIP1 PXN AKAP6 ADAM9 DNAI2 NMBR MCHR2 WFDC9 CPA6 HOXB5 RPL19 STXBP4 CLPB ARHGAP18 BRCA1 DGAT2 CASS4 TMEM132E HEY1 KATNAL2 MAP3K5 CDKN3 ATAD5 ECHDC1 AHI1 MYO18A CEP162 RECQL4 MAN1A1 SARM1 SIX1 ARHGAP5 SPAG9 KRT9 TBC1D32 TMEM94 CCN4 MUCL1 ARFGEF2 NSD3 LACRT CHRAC1 ANO6 CEP112 PKIG SNTB1 OCA2 PRORP NDRG1 DTD2 MACROD2 TG AGO2 TONSL MGAM APCDD1L SPTSSA LIN7A UTP18 CPQ WIF1 ABI3 PREX2 ZNF268 TBC1D15 MED1 EZH2 VCF1 CNOT2 LRGUK STAT3 CELF4 CCDC198 ANKFN1 YEATS4 LYZ SLC7A7 PRPF6 TAC4 QRICH2 GRM3 FGFR1 LRP1 KRTAP5-10 ERO1A ANO1 TCF4 ITGA2B GALNT17 NOS2 BLTP2 CCDC60 MLLT3 SRSF6 BMP7 MMP28 PRKAG2 PABPC1 GOSR1 DDX27 CCL4 RAD51B UVRAG AAR2 GJB7 TMEM74 MAGI2 FOXA1 FBXL4 SLC38A6 CAMKK2 DSC3 ZNF273 SLC39A11 PHF20 MET MYRFL INTS2 FUCA2 SRP54 IGFBP4 MPO DUSP26 RAP1B LSM8 NKX2-2 SEC14L1 ALG8 GDPD4 COMMD5 CPD NECAB1 TTI1 DCC ZNF572 CDH2 TBKBP1 EPN3 CTNNBL1 MMP16 ERGIC3 WFIKKN2 NARS2 SEPTIN4 SHANK2 ZFPM2 OSBPL1A SLC30A8 TAF2 DTNA DYNLL2 BCAP29 GPR20 STAC2 FOXJ2 GAREM1 TTC6 NOL11 LRATD2 SNX3 NUMA1 STK3 RHBDL3 STAT6 MKLN1 FOXP2 DCN DOCK4 IMPDH1 MOGAT2 NKX2-8 FEZF1 ARRB1 CHRNB3 TMEM260 MTG2 PHB1 OLIG3 KCNC2 EPB41L3 PTPRT CRADD MTSS1 CTDSP2 AIP ARHGEF17 ARMH4 DSCC1 ST3GAL1 CRHR1 ZNFX1 STAR RAB22A MDGA2 CDC40 CDC27 POTEA TIMELESS RSPO3 ATL1 XKR9 SYNRG NELL2 OSBPL2 C12orf42 MSRB3 KIZ KRT16 CD79B NSMCE2 SNX16 USP36 TGM2 ZNF517 NTN4 PHF20L1 ZNG1A FNTA GNG2 SLC13A3 MRPL48 ZHX2 PSMD11 POLG2 SMARCD2 NOVA1 GDAP1L1 RAPGEFL1 NDUFAF6 METTL2B COL14A1 SLC38A4 FUT9 CBX1 PLEKHF2 GUCY2C ABCA6 TOX2 SPAG1 SSTR2 SSH2 CABP4 PLA2G1B FHOD3 PIK3CG PRDM13 STAU1 CCDC178 KCNQ3 THAP12 MANBAL MARCHF10 RALGAPA1 DACT1 TRPS1 RFFL SETBP1 KIFC2 TMIGD1 CAPS2 CCDC136 MTAP CHD6 PLXNC1 RECQL5 ADGRG6 GRM8 KIAA1328 ADIPOR2 PECAM1 FGF3 KAT6A SERINC3 SYT1 IFNE CACNG1 TNFRSF11B KRT77 CSE1L KRT14 CLEC4A BCL2L14 SBDS LRIG3 CPNE1 KRT81 SOCS3 LIMK1 WIPI1 HIVEP2 LRRC37A3 PTPN12 HDHD2 ROS1 TRIB1 BNC2 TSPAN12 SP6 CADPS2 ATAD2 DDHD1 XRN2 SLC2A13 SPACA3 CACNA2D1 SAP30BP TRAPPC8
Column: pone.0081843.s018.xlsx-Table_S2E-Unnamed_4
Caption: **Tables S2A**  A: Comparison of CNA frequencies between luminal B and luminal A BCs. B: Identification of luminal B specific regions significantly targeted by CNAs after comparison of CNA frequencies between luminal B and luminal A BCs. C: Comparison of CNA frequencies between luminal B and basal BCs. D: Identification of luminal B specific regions significantly targeted by CNA after comparison of CNA frequencies between luminal B and basal BCs. E: Comparison of CNA frequencies between luminal B and non-luminal B BCs. F: Identification of luminal B specific regions significantly targeted by CNAs after comparison of CNA frequencies between luminal B and non-luminal B BCs.(XLSX)  Click here for additional data file

Genes (9): ASXL1 MAP3K1 PIK3CA ARID1A FOXO3 RUNX3 RUNX1 L3MBTL4 MAP2K4
Column: pone.0081843.s017.xlsx-Table_S1C-Unnamed_1
Caption: **Table S1A**  A: Clinical and histological features of the 188 tumors. B: Description of the breast cancer data sets. C: FOXO3, MAP2K4, MAP3K1, PIK3CA, RUNX3 primers and PCR conditions used before sequencing analysis. D: Histoclinical correlations of the 188 BCs with the five SSP groups.(XLSX)  Click here for additional data file

Genes (160): YTHDF1 CCNE2 PYCR3 LRRCC1 HID1 P3H4 UBE2O ZFP41 SQLE CCND1 E2F7 ESPL1 MCM4 MTDH TOP1MT PUS7 TPD52 COX6C CIT FBXL6 ZBTB10 TBC1D31 SPAG1 FOXK2 SHARPIN EME1 ANKRD46 KAT6A SACK1D ST3GAL1 LETM2 LLGL2 MRGBP RPN2 UTP23 NSF RPS6KB2 TMEM97 ASH2L RAD9A NUP107 C8orf76 JPT1 SRGAP1 SPAG5 GPAT4 ERAL1 CPSF1 EPN3 ZNF703 FRS2 TAF2 YWHAZ ZC3H3 CEP250 CDCA3 NUP205 STX16 SLC39A4 DLGAP5 TUBG1 INTS8 TLK2 GPAA1 INTS2 DOP1B CABLES2 LARP4 AP3M2 CYB561 ATP2A2 ARFGEF1 BOP1 CSE1L EZH2 IMPDH1 PSMC3IP BRCA1 PAXIP1 LMBR1 ADRM1 RHBDD2 MTERF3 BRF2 RBM12B ESRP1 LRRC14 KRT18 ASAP1 RIMS2 STARD10 ANAPC7 PLPBP PMAIP1 IKBKB ADCK5 PLPP5 SLC17A9 DBF4B EIF4EBP1 SLC35B1 EVPL TYW2 TRIM24 TROAP MYBL2 SCRIB SLC52A2 ZFTRAF1 RMDN1 RECQL4 STMN3 FOXM1 CLTC GDAP1 LUC7L3 MTBP GINS4 KIFC2 HSPB1 SRSF2 PGM2L1 SLC25A39 STX1A POP1 BIRC5 GRHL2 THEM6 SACK1H NOL11 RUNDC1 INPPL1 CTTN PPP1R16A UBE2C TK1 LAPTM4B DDHD2 ATP6V1C1 GNPNAT1 RAD21 TONSL RAB11FIP1 VDAC3 HSF1 ZNF572 NCAPG2 SKA2 DCAF7 SLC26A7 RAD54B RRM2B EIF2AK1 MPP3 TERF1 LSM1 ATAD2 OVOL2 RHPN1 RALGAPA1
Column: pone.0081843.s019.xlsx-Table_S3A-Unnamed_0
Caption: **Table S3A**  A: Comparison of expression levels according to CNAs (Mann-Whitney ; FDR<0.05) inluminal B vs luminal A BCs. B: Identification of specific luminal B candidate genes from comparison between luminal B and luminal A BCs. A comparison with TCGA data [28] was done. C: Comparison of expression levels according to CNAs (Mann-Whitney ; FDR<0.05) in luminal B vs basal BCs. D: Identification of specific luminal B candidate genes from comparison between luminal B and basal BCs. A comparison with TCGA data [28] was done. E: Comparison of expression levels according to CNAs (Mann-Whitney ; FDR<0.05) in luminal B vs non luminal B BCs. F: Identification of specific luminal B candidate genes from comparison between luminal B and non-luminal B BCs. A comparison with TCGA data [28] was done. G: Summary of specific luminal B candidate genes from different comparisons between luminal B and the other molecular subtypes. H: 34 genes are exclusively deregulated in the comparison luminal B vs luminal A. I: 47 genes are exclusively deregulated in the comparison luminal B vs basal. J: 2 genes are exclusively deregulated in the comparison luminal B vs normal-like. K: 101 candidate oncogenes in the luminal B core. L: DAVID ontology analysis on the 101 genes of the luminal B core. M: The overexpression of 67 “luminal B core” candidate oncogenes is associated with poor MFS. A data comparison was done with those obtained for tumors classified with PAM50 SSP [48]. N: Mutually exclusive and co-occurring luminal B CNAs.(XLSX)  Click here for additional data file

Genes (138): GPAT4 THEM6 ATP2A2 MYBL2 UBE2C DBF4B PPP1R16A DDHD2 JPT1 SLC35B1 ZNF572 LUC7L3 TYW2 ZC3H3 SACK1D LLGL2 MPP3 CIT TOP1MT KIFC2 ZFTRAF1 PSMC3IP PUS7 ASAP1 GPAA1 TROAP EIF2AK1 AP3M2 ESRP1 NUP107 FOXK2 ZBTB10 EPN3 LAPTM4B HSPB1 PLPP5 EME1 EVPL TONSL INPPL1 SLC39A4 RMDN1 GDAP1 POP1 SACK1H STMN3 C8orf76 ATP6V1C1 UBE2O SLC25A39 CEP250 RIMS2 BOP1 FOXM1 LSM1 LRRC14 RRM2B EZH2 INTS2 STX1A CPSF1 NUP205 ESPL1 BRF2 SLC26A7 SHARPIN RAD54B RAD9A CCND1 CYB561 CABLES2 TAF2 RECQL4 GINS4 COX6C E2F7 STX16 SRGAP1 GRHL2 MTERF3 RHBDD2 SPAG5 TPD52 GNPNAT1 TUBG1 ZNF703 RPN2 RPS6KB2 YWHAZ EIF4EBP1 LETM2 BRCA1 STARD10 TBC1D31 P3H4 DCAF7 SRSF2 RAB11FIP1 TERF1 BIRC5 VDAC3 MTDH ADCK5 CTTN INTS8 MTBP DLGAP5 TK1 KAT6A UTP23 HID1 CDCA3 NCAPG2 CSE1L SKA2 SQLE IMPDH1 SLC52A2 FRS2 ADRM1 SLC17A9 HSF1 ANKRD46 TMEM97 CCNE2 SCRIB TLK2 MRGBP ASH2L MCM4 OVOL2 PYCR3 NOL11 YTHDF1 ATAD2 ERAL1 RHPN1 FBXL6
Column: pone.0081843.s019.xlsx-Table_S3B-Unnamed_1

Genes (147): MARCKS TLK2 ARHGAP18 LSM1 GDAP1 GOPC PDSS2 TPD52 FBXO30 LETM2 CYB5R4 RPF2 SNX3 NSRP1 BRF2 LARP4 NCOA7 RRAGD HEBP2 CDC40 PRR15L SF3B5 ATG5 MSI2 ERAL1 FADD RAB20 TOM1L1 SLC18B1 RUNDC1 KAT6A CD164 MANEA FRS2 COQ3 RAB3IP CCNC LMBRD1 IKBKB SLC25A39 ECHDC1 KDM4C TERF1 RSPO3 PLAGL1 PYY NDUFAF4 PLPP5 C17orf58 PNRC1 NSF TUBG1 GINM1 IFNGR1 SPATA20 SASH1 PLPBP COX7A2 DDHD2 UTRN LUC7L3 VMP1 ASH2L MAPT ANKRD6 GDPD1 TRMT11 NUS1 PHACTR2 HDDC2 HSF2 FGFR1 TTC39B CYB561 NAGS HIVEP2 KATNA1 SLC6A4 ADGRG6 UST RTN4IP1 G6PC3 STX7 CHD6 SLC35A1 PTPRK KATNIP KRR1 ZMAT4 CITED2 AKAP7 TNFAIP3 PEX3 MPP3 EPN3 AMD1 TSPYL1 EPB41L2 EME1 CEP85L STX11 CCDC28A KPNB1 BAG4 HECA STAU2 POPDC1 PSIP1 SMIM8 SERINC1 UFL1 HACE1 L3MBTL4 INTS2 HMGN3 UBE2J1 HINT3 MDN1 WASF1 IRAK1BP1 ZBTB10 RPS12 ASCC3 DCBLD1 RNGTT MAP3K5 NT5DC1 AKIRIN2 RAB11FIP1 ZNF703 HDAC2 QRSL1 TPD52L1 ASF1A NT5E PGM3 TUBE1 SYNCRIP SNAPC3 CENPW TBPL1 USP32 RPS6KB1 OSTM1 P3H4 TAOK1 FBXL4
Column: pone.0081843.s019.xlsx-Table_S3C-Table_S3C_Comparison_of_expression_levels_according_to_CNAs_Mann-Whitney_FDR_0_05__luminal_B_vs_basal_BCs

Paper: PMC3886975 (part 1 of 2)
